Gene lists read by software from the paper's tables and supplementary files (Rummagene). Names were converted to human gene symbols, whatever the organism studied; row order is not kept.

Genes (61): DIPK2B, CSF1R, KIR2DL3, TIE1, CD8B, PALMD, CD79A, KIR2DL4, CD6, RASSF4, CD5, CD19, CD3D, MMRN1, CD1E, FCGR3B, ADAP2, GNLY, DCN, CXCR2, CTLA4, MS4A1, CXCR1, CLEC10A, CD160, PAMR1, NCR1, EMCN, CD1A, ESAM, ACVRL1, MMRN2, TRAT1, CDH5, FGFBP2, SH2D1B, FAM124B, PAX5, SHE, BCL6B, STEAP4, CLEC14A, KLRD1, CD1B, PTGDR, ICOS, BMX, FPR3, SIRPG, KIR3DL1, ROBO4, CD8A, CD28, VWF, CEACAM3, MYCT1, THEMIS, CR2, CA4, FCRL2, CD3G
Column: Table_4.xlsx-Table_S4_3-Table_S4_3_List_of_biomarkers_used_in_MCP_Counter
Caption: R (31). The list of specific genes used for each population is available in **Supplementary Table 4**  Infiltration of immune and stromal cell populations in Tumor microenvironment. Table S4.1 List of biomarkers used in mMCP Counter. Table S4.2 mMCP Counter normalized scores for mouse tumor samples. Table S4.3 List of biomarkers used in MCP Counter. Table S4.4 MCP Counter normalized scores for Human tumor samples  Click here for additional data file

Paper: PMC9846605
